Paper: PMC5082761
Gene lists read by software from the paper's tables and supplementary files (Rummagene). Names were converted to human gene symbols, whatever the organism studied; row order is not kept.

Column: srep35284-s2.xls-synthesis-Name
Caption: Supplementary Dataset 1
Genes (357): PTPA, DUSP12, TMEM245, UBE2N, KAT2A, LSM6, CCR4, UMPS, HMGB3, RFC3, RPA3, IMP3, RNF5, RPL32, SRPK1, METAP2, TPT1, KDELR1, SF1, RPS25, DIS3, CHMP2A, COX17, LYRM4, KRT1, AQP2, TCF25, TIMM10, AK1, PEPC, ADSS2, HAS1, HSPE1, ASL, RAB2A, WDR83, TRAPPC3, PRPF31, SEC61A1, SGMS2, TIMM22, ZNF335, CYC1, U2SURP, VPS35, RPL34, PGM3, CETN2, SF3B3, GLYAT, CYP19A1, STX16, NR2E3, TSR3, SNRPF, EXOSC1, MRE11, DDI1, RAN, INTU, GLRX, EBNA1BP2, PIGO, CNOT2, SDHA, NSF, KRI1, APP, SEC63, TOMM22, CYP24A1, CHD1, ERAL1, RPA1, GPAA1, BET1, PPEF1, RPL3, SART1, UFD1, KIN, LSM3, MCM6, PRPF38A, RPA2, YRDC, SKP1, MCM4, HSPA2, COX11, TIMM13, TBP, KRR1, PLP1, EMG1, SF3B6, RPS2, KRIT1, MED7, VPS18, SRP54, TIMM44, LSM5, RIOK2, ERCC4, RPS19, SLC9C1, RPS27, CETN3, EXOSC9, EXOSC4, NPLOC4, ATXN3, LSM1, UBE2I, NEK1, GAR1, PRPF6, ATG3, ZDHHC7, GARS1, SYVN1, PMS1, GPI, UBC, HM13, TOP3A, AHCY, VPS26A, CTDSP1, VTI1B, SUPT5H, SMARCA1, OSGEP, VPS11, AHSA1, GAK, SYN2, TIMM50, U2AF1, PRKG1, UBA1, PES1, CDIPT, PRPF8, POR, RPL36A, RPN2, VPS4A, SAMM50, DDX39B, HSP90B1, DDX23, MSH6, TAMALIN, ATPAF1, HAT1, RPLP1, TGFBRAP1, RPS24, DNM2, SRSF12, PRMT1, HSPA1A, SRP19, LSM7, DOHH, DKC1, SNRPE, TERT, RPS15, AMT, RPS26, DHODH, MORN1, COASY, PPP4C, PCK2, PRMT5, GGPS1, GCG, PCNA, RPL21, VPS29, ARF1, OGG1, MPC2, PPP3R1, SUPT4H1, PNKP, TARS1, NOP58, BRI3, NFU1, PRPF3, MCM5, ALAD, TAF10, PPIL2, HMGB4, CIAPIN1, MBOAT2, TAF7, MCM7, NEK4, CYTH1, RAD51, DBT, SF3B1, TRAPPC1, RCC1, SLU7, RPL38, POP1, LSM8, LRR1, ATRX, MUS81, SF3B2, BCKDHB, ATG7, LSM2, RPL39, LSM4, RPL17, RAB6A, CUL1, GEMIN6, SF3A3, SENP2, PSMC5, DHX9, SF3B5, DNAJB6, SRSF4, CYP26A1, DGAT1, TIMM23, RPL37, CLK3, FLVCR2, PAIP1, AURKB, SRP9, RPS11, SNRPD2, KMT5A, USP13, PTH2, ABCB4, DPYSL4, DHX38, ORC2, TOMM40, UCHL3, PSD, SETD7, SF3A2, DDX19B, NMD3, MAS1, DCP2, SRP68, NMNAT1, DPM1, DPYSL2, PSMD3, PREB, DNAJC19, UBA2, NDUFAB1, MCM2, CETN1, DDX5, EXOSC3, ZDHHC2, PRPF19, MCM8, SRCAP, AURKA, SEC24A, PARN, CIAO1, COQ2, TRAP, CNOT9, MT-ATP6, DBR1, COX5B, USP39, GTF2H3, RFC5, DHX8, PTGES3, UBP1, ORC1, RPL31, RPL19, COQ4, GAPDH, PSMC2, SF3B4, NUTF2, TP53RK, PGM1, EDF1, NOP10, TRAPPC2L, TRMT61A, RPL36, PARK7, SNRPD3, MND1, CLK1, PIGH, AKTIP, PRL, FIS1, RBX1, TRAPPC5, TIMM17A, UNG, NUBP1, MAPK1, SEC62, DMC1, BCKDHA, SNRPG, ADA2, RAD50, NMT1, STK3, SF3A1, OXA1L, H6PD, RPL27, SNTG2, SPO11, VPS45, PIGA, CRIPT, ZNG1A, SSB, PIGQ, TIMM9, ORC5, PDCD11, POP4, HSPD1, COX6B1, ERH, DUT, SYN3, PSMD14, SEC24B, U2AF2, PSMC1
